Paper: PMC9271745 (part 8 of 11)
Source: Rummagene, which extracts columns of genes from supplementary tables. Genes are given as human symbols even where the study used another organism, and not in the table's order.

Column: Table_1.xlsx-PD-Unnamed_28
Caption: gene cluster containing the gene or process of interest can be extracted from the **Supplementary Data**  Click here for additional data file
Genes (80): ABAT, ACAT2, ACO2, ACSS1, ADH5, AHCY, AHCYL2, AK1, AK2, AKR1B1, ALDH1A1, ALDH2, ALDH4A1, ALDH6A1, ALDOA, ALDOC, APRT, ATIC, CA1, CA2, CBR1, CBR3, CKB, CMPK1, CNDP2, CPNE5, CS, DCPH1, DIRAS2, DLAT, ENO1, ENO2, ESD, FBXO44, FH, GAPDH, GDA, GK, GLOD4, GLUD1, GLUL, GMPR2, GNPDA2, GPD2, GPI, GPX1, GPX4, GSTP1, LAP3, LDHA, MC1R, MDH1, MDH2, NEGR1, NPEPPS, NT5C, NUDT3, OXR1, PANK4, PC, PCMT1, PDCD6IP, PEBP1, PEPD, PGK1, PGM1, PGM2L1, PHGDH, PKM, PNP, PRDX2, PRDX5, PRDX6, PRODH, PSAT1, PYGB, SLC3A2, SLC4A4, SOD2, TPI1

Column: Table_1.xlsx-PD-Unnamed_29
Caption: gene cluster containing the gene or process of interest can be extracted from the **Supplementary Data**  Click here for additional data file
Genes (58): AGAP3, ARHGAP26, ASRGL1, ATL1, ATP1A2, ATP1A3, ATP1B2, ATP2B2, ATP2B3, ATP2B4, CADM4, CALB1, CALB2, CHGB, CNTN1, CNTNAP1, CPNE6, DLG2, DPP6, EPB41L1, FXYD6, GAD1, GFAP, GRIA2, HPCAL4, LY6H, MARCKS, MPP2, NAPA, NAPB, NCAM1, NFASC, OMG, PTPRD, RAB3C, RTN1, RTN3, RTN4, SCG5, SEC23A, SLC32A1, SLC39A12, SLC6A11, STXBP1, SULT4A1, SYN1, SYN2, SYT1, SYT7, TINAGL1, TNR, TTC7B, TTYH1, TUBB3, VAMP1, VAPB, VGF, VPS53

Column: Table_1.xlsx-PD-Unnamed_30
Caption: gene cluster containing the gene or process of interest can be extracted from the **Supplementary Data**  Click here for additional data file
Genes (71): CCT6A, CIRBP, CSE1L, CSNK2B, DDX39B, DDX6, EEF1A1, EEF1A2, EEF1G, EEF2, EIF4A2, EIF4A3, EIF5, EIF5A, GYG1, HNRNPA1L2, HNRNPA2B1, HNRNPA3, HNRNPC, HNRNPH2, HNRNPH3, HNRNPK, HNRNPM, HNRNPR, HUWE1, ILF2, IMPA1, KPNA6, KPNB1, MATR3, NAP1L1, NAP1L4, NPM1, NSFL1C, NUCLEOLIN, NUDT21, PA2G4, PITHD1, PLEC, POLR3B, PSMA2, PSMA3, PSMB3, PSMB5, PSMB7, PSMC5, PSMD2, PSMF1, PTBP1, PURA, RAN, RBBP7, RPL12, RPL23, RPLP0, RPS14, RPS25, RPS27A, RPS7, RUVBL1, STRAP, TPPP, TXNL1, UBA52, UBB, UBC, UCHL1, VCP, VTA1, XPOT, XRCC5

Column: Table_1.xlsx-PD-Unnamed_32
Caption: gene cluster containing the gene or process of interest can be extracted from the **Supplementary Data**  Click here for additional data file
Genes (71): ADAP1, APAF1, ATOSA, BIRC7, CAPZB, CASP7, CEP164, CEP170, CEP250, CLASP1, COG2, CRIM1, CSNK2A3, CYP19A1, DCTN1, DCTN6, DNAH17, DNAH9, DNAI2, DNAL4, DYNC1H1, EML1, FEZ1, FEZ2, FKBP4, GALNT2, GPR146, GPR153, HARBI1, HERC1, HSP90AA1, IFT140, IFT81, KHK, KIF13B, KIF1A, KIF3B, KIF5A, KIF5B, KIF5C, KIF6, KLC1, LYSMD2, MACF1, MAPRE2, MAPRE3, MLKL, MMEL1, MORN1, MYO5C, NPHP4, NUDCD3, PACRG, PCNT, PGBD5, PHLDB2, PHLPP1, PIH1D2, POGK, PRRC2B, QKI, RBPMS, RPS19BP1, RSPH6A, SDCCAG8, SGSM2, TMOD2, TMOD3, UBR4, WDR20, ZNF251

Column: Table_1.xlsx-PD-Unnamed_33
Caption: gene cluster containing the gene or process of interest can be extracted from the **Supplementary Data**  Click here for additional data file
Genes (162): ABCC11, ABCG1, AFF1, ALAS1, ANP32A, ARL4C, ATF3, ATXN1, BACH2, BANP, BHLHE40, BRD1, BRD4, C4orf33, CDCA7L, CEBPD, CEBPG, CELF2, CELF4, CHD7, CLRN3, CREBBP, CRTC1, CSF1, CSF3R, CYP26B1, DAZAP2, DBI, DCAF4, DET1, DSTYK, EEPD1, ELL, EPC1, ESRRG, FAM131A, FCN1, FOS, FOSL2, FOXP1, GLRX3, GREB1, HAPLN3, HDAC4, HES1, HEY2, HIPK2, HLX, ICOSLG, ID2, IFITM1, IFNAR2, IFNK, IL10RB, IL11, IL17D, IL6ST, INTS6, IRF2, IRF2BPL, IRF4, IRX1, JMJD1C, KDM2B, KDM3A, KDM4A, KDM4B, KLF10, KLF14, KLF6, KLF7, LATS1, LCOR, LEMD1, LEPR, LEPROT, LMO4, LYL1, LZTS2, MAML2, MAML3, MAP6D1, MAP7, MBIP, MED8, MEF2C, MFAP3L, MITF, MLLT1, MOB3B, MPL, MYCN, NCOA6, NCOR2, NDRG1, NFATC1, NPS, NR4A2, OSMR, PAXIP1, PDK4, PKNOX1, PPARA, PPIF, PRDM16, PRDM2, PRMT7, PROX1, PTF1A, PTN, PTPRE, RAPGEF5, RARA, RBBP5, RCAN1, REEP3, RORB, RPS6KA1, RPS6KA2, RPS6KA5, RXRA, SASH1, SBNO2, SERTAD2, SIAH1, SLC35H1, SLC38A10, SLC4A11, SLC7A1, SMARCC1, SMYD2, SPIN1, SSBP3, STAT3, TADA1, TAF4, TBL1XR1, TBX2, TBX5, TCF4, TCF7L2, TEF, TLE4, TMCC2, TMEM81, TNRC6B, TNRC6C, TOB2, TRIB2, TRPC4AP, UCN2, VGLL4, WDR5, WDR7, WWC1, YEATS2, ZBTB16, ZFPM1, ZNF135, ZNF335, ZNF407, ZNF521

Column: Table_1.xlsx-PD-Unnamed_34
Caption: gene cluster containing the gene or process of interest can be extracted from the **Supplementary Data**  Click here for additional data file
Genes (42): AGAP1, ALDH8A1, CDKN1C, DCLK1, EMX2, FAM53B, GALNT18, GBX2, GLIS1, GPR107, LHX5, LMO3, LMX1B, MAB21L1, MOBP, MYT1L, NFIA, NFIC, NFIX, NPAS3, OLFML2B, OLIG1, OLIG2, PBX3, PCIF1, PKNOX2, POLR3H, POU3F2, PRLHR, PXDC1, PXDN, RBFOX3, SLC22A23, SLC67A1, SOX1, SOX21, SOX8, TBR1, TMEM179, TSHZ2, ZNF444, ZNF839

Column: Table_1.xlsx-PD-Unnamed_35
Caption: gene cluster containing the gene or process of interest can be extracted from the **Supplementary Data**  Click here for additional data file
Genes (165): ABHD6, ACTN2, ADCY1, ADCY2, ADRA2C, ANK2, ARC, ATP2B2, BBX, BDKRB2, BEGAIN, BSN, C14orf180, C3orf62, CACNA1B, CACNA1C, CACNA1E, CACNA2D3, CACNA2D4, CACNG5, CADM1, CALM1, CALM2, CAMK2A, CAMK2B, CBLN2, CHRM4, CHRNA4, CNR1, CNTN2, CNTN5, CNTNAP2, CORO2B, CPNE5, DAPK2, DHRS7C, DLG4, DPP10, DPP6, DPYSL2, DPYSL4, DPYSL5, EGLN3, ELFN1, EPB41L1, EPB41L2, ERC2, FIGN, GABBR2, GGACT, GNAO1, GRID1, GRIK3, GRIN2A, GRIN2B, GRIN2C, HAUS3, HILPDA, HOMER2, HPCA, IQSEC1, ITPR1, ITPR2, JPH3, KCNA1, KCNA2, KCNA5, KCNAB2, KCNC1, KCNC4, KCNE1, KCNF1, KCNH1, KCNIP1, KCNJ2, KCNJ4, KCNK18, KCNK9, KCNQ1, KCNQ2, KCNQ5, KIRREL3, LRFN2, LRP4, LRRC1, LRRC4C, LRRTM2, MAP1B, MAPT, MBP, MOCS1, MPPED1, MYO6, NALCN, NAV1, NAV2, NCS1, NDRG4, NETO1, NFASC, NOS1, NOS1AP, NRXN3, NTM, NTNG2, NXN, NXPE2, OLFM1, OLFM2, OPALIN, OPCML, OTOP1, PADI2, PDE6B, PDE8A, PDE9A, PHTF2, PHYHIPL, PMP2, PMP22, PRKCA, PRKCG, PSD2, RAMP3, RASGEF1A, RASGEF1C, RASGRF1, RCAN2, RGS12, RGS3, RGS6, RGS9, RIMBP2, RIMS1, RIMS3, SERGEF, SEZ6L, SHISA6, SHISA7, SIM2, SIPA1L1, SLC12A5, SLC12A7, SLC1A2, SLC24A2, SLC6A1, SLC6A7, SLC8A3, SPTAN1, SPTBN1, ST18, STIM1, STK32C, STMN4, SULT4A1, SV2B, TANC2, TMEM151B, TRPV4, TSPAN18, VSTM2B, WBP1, ZMAT4, ZNF385A, ZNF536

Column: Table_1.xlsx-PD-Unnamed_36
Caption: gene cluster containing the gene or process of interest can be extracted from the **Supplementary Data**  Click here for additional data file
Genes (40): ABCC4, ACOT7, AFTPH, ALG9, ANKS1A, ARFGAP1, ARFGAP2, ARV1, ASAP2, ATXN7L2, BAIAP2L2, CCSAP, CLGN, DAB2IP, DAD1, DNAJC10, KDELR2, KLF17, KLF3, MOGS, MYH7B, MYO16, OSBPL3, OST4, PDIA2, PDIA6, PHF7, PIGG, PIGU, PMFBP1, RER1, SFMBT2, SGIP1, SLCO3A1, SMIM5, SPATA19, TCP11, TMEM184B, TMEM63A, TTLL11

Column: Table_1.xlsx-PD-Unnamed_37
Caption: gene cluster containing the gene or process of interest can be extracted from the **Supplementary Data**  Click here for additional data file
Genes (65): ANKHD1, AP3M1, ARAP3, ATG10, ATG13, ATP6V0B, BCO2, BNIP3, BNIP3L, C2CD4C, CHMP6, CIMIP6, CSNK1E, DAP, EIF2AK1, EIF4EBP3, ELP6, FAM209A, FAM209B, FAM217B, LAMTOR3, MAP1A, MAP1LC3A, MAP1LC3C, MAPKAP1, MARK3, MVB12B, PDCD5, PFKFB3, PHACTR3, PIN1, PPP2R1B, PPP2R2A, PPP2R5C, PPP4R2, PPP6C, PPP6R2, PRDM10, PRKAB1, PRR5L, REC8, RPTOR, SESN1, SESN3, SGK1, SIK1, SLC39A1, SLC39A14, SLK, SNX19, SPAG6, STEAP3, SUN2, SYCE3, SYCP2, TBC1D2, TECPR2, TEX12, URM1, VPS37B, WDFY3, YWHAH, YWHAZ, ZC3H12A, ZFYVE1

Column: Table_1.xlsx-PD-Unnamed_38
Caption: gene cluster containing the gene or process of interest can be extracted from the **Supplementary Data**  Click here for additional data file
Genes (118): AACS, AARS2, ADA, ADARB2, ADPRHL1, ADSL, AGO2, BICC1, BNC2, C6orf89, CCAR2, CCDC142, CDC5L, CELF5, CPEB2, CPEB4, DDX17, DHRS12, DHX37, DMRTA2, DNAJA2, DNAJB6, DNAJC11, DNMT3A, DOCK4, ENDOV, ETF1, FAM171A1, GTF2F2, HNRNPA0, HSPA12A, HSPA1L, HSPA9, IFRD1, ILF3, IMMP2L, IPO13, IPO9, KHDRBS1, KHDRBS3, KLHDC8A, LARP7, LRRC47, LRTM1, MAT2B, MATR3, MKRN2, MORC2, MRPL43, MRPL52, MRPL53, MRPS11, MRPS18A, MRPS27, MTIF2, NCOA5, NEK6, NPTX1, NUP210, NUP43, NUP93, OPA1, OSTF1, PABPC1, PAIP1, PAIP2, PFDN1, PHF5A, PKIG, PLD5, POP4, PPIL1, PRPF18, PTPRN2, PWP2, RBM19, RBMXL1, RNASET2, RPL28, RPL30, RPL32, RPS15, RPS27, SALL3, SEC13, SETBP1, SETX, SFSWAP, SIL1, SLC15A4, SLC2A8, SMG6, SNRPA1, SNRPE, SPATS1, SRSF2, TMC3, TMEM132B, TMEM132C, TMEM238, TNPO1, TRA2B, TRAFD1, TSHZ3, TSN, TSPAN9, TSR1, TTC31, U2AF1, URI1, VASN, WDFY2, WDR4, XPOT, ZBTB18, ZIC5, ZNF236, ZNF326

Column: Table_1.xlsx-PD-Unnamed_39
Caption: gene cluster containing the gene or process of interest can be extracted from the **Supplementary Data**  Click here for additional data file
Genes (142): ABR, ADAM12, ADRA1A, ANXA2, APCDD1, ARHGAP31, ARHGAP39, ARHGEF10, ARHGEF10L, ARHGEF12, ARHGEF16, ARHGEF6, ARHGEF7, ARL6IP6, ARTN, ATL3, ATP11A, BACE1, BAHCC1, BAIAP2, BIN1, C10orf105, C10orf90, CDC42, CELSR2, CHN2, CTDSPL, CYTH1, DAB2, DAG1, DLL1, DMRTB1, DNAJC6, DNM1, DNM2, DOCK1, DOCK8, DSCAM, DSCAML1, DTNA, DUSP16, DYSF, EFCAB6, EFNA1, EFNA2, EFNB2, EGFL8, ELMO1, EML6, EPB41L4A, EPHB2, ERRFI1, FGF1, FGFR2, FMNL2, FNBP1, FRMD4A, FRMD4B, GAB1, GARNL3, GAS7, GRB2, HIP1R, HLA-DPA1, HLA-DPB1, HLA-DQA1, HLA-DQB1, HLA-DRB1, HLA-DRB5, HRH1, INPP5A, ITIH5, ITPK1, KALRN, KIAA0319L, LDLR, LIMS1, LRIG1, LRRK1, MAP3K13, MAPK9, MCF2L, MR1, MTMR3, MTMR6, MYBPHL, NGF, NNMT, NPC1L1, NRG1, NRG2, NTN1, NTRK3, PCSK9, PIK3C2B, PIK3CB, PIK3CD, PIK3IP1, PIP4K2A, PLCG1, PLEKHG6, POMT1, PREX1, PRKCQ, PSRC1, PTK2, PTPN12, PTPN4, RAB40B, RALGDS, RALGPS1, RHOG, RNF39, RTKN, RTN4, SCARA3, SEC14L1, SEMA3G, SEMA4A, SEMA6A, SEMA6D, SH3PXD2A, SLC41A2, SLIT1, SNTB2, SORBS2, SORL1, SORT1, SRGAP1, SYNJ2, SYPL2, TFF3, TIAM1, TMEM161B, TMEM39A, TMTC4, UNC5C, VAC14, VAX1, VILL, WDR54, ZFYVE28

Column: Table_1.xlsx-PD-Unnamed_40
Caption: gene cluster containing the gene or process of interest can be extracted from the **Supplementary Data**  Click here for additional data file
Genes (32): ALOX5, APEH, ASCC1, ASCC2, BCDIN3D, BLCAP, C19orf12, C8orf82, CYB561D1, CYP2E1, ENPP6, EPHX1, ETV5, FA2H, FBXO7, FIZ1, GARIN5B, KLHDC8B, LTA4H, NAA20, NAT14, OSBP2, OSBPL9, PACS2, PAFAH2, PCMT1, PLA2G6, PNPLA6, PTDSS1, TMBIM6, TMEM204, ZNF579

Column: Table_1.xlsx-PD-Unnamed_41
Caption: gene cluster containing the gene or process of interest can be extracted from the **Supplementary Data**  Click here for additional data file
Genes (102): ABHD2, ACTRT2, AJAP1, AMFR, ANKRD9, ARMC3, ASXL1, ATAD2, ATRNL1, BARD1, BMI1, BTBD6, C1orf198, CACUL1, CAMTA1, CBX7, CCDC92, CCNY, CDC20, CDIP1, CDK18, COBL, COMMD10, COMMD3, COMMD7, CUL3, DCUN1D2, DRC5, E2F8, ENC1, ENGASE, ERCC4, ESCO2, FOXK1, GET4, GRB10, HECW1, HIF3A, IGSF21, INSIG1, INSM1, IQCE, KLHL24, KLHL25, KLHL6, LDLRAD4, LYPD6B, MAD1L1, MBD5, MDM4, MGRN1, MIMS1, MKI67, MOK, N4BP1, NCAPD3, NCKAP5L, NEDD4L, NEK5, NPLOC4, NPM3, ODC1, ORC4, PDS5B, POLN, PRC1, PSMB6, PSMC6, PTP4A2, RCHY1, RCOR1, RECQL5, RERE, RNF144A, RNF157, RNF34, RPA1, SLC16A8, SLC25A26, SLC25A33, SLC45A1, SPACA1, SPSB1, TBC1D16, TMEM190, TMEM201, TMEM51, TNKS, TXNL1, UBC, UBE2G2, UBE2S, UBE3A, UBE3B, UBE4B, USP13, USP28, USP36, USP38, WEE2, ZNF570, ZNF664

Column: Table_1.xlsx-PD-Unnamed_42
Caption: gene cluster containing the gene or process of interest can be extracted from the **Supplementary Data**  Click here for additional data file
Genes (26): ANKK1, APC2, CDH11, CDH22, CDH23, CDH26, CDH4, CDH5, CHD5, CTNNA1, CTNNA2, CTNND2, DNHD1, INO80B, KAZN, MAGI2, MBD2, NFRKB, PDZD7, PITRM1, PKP4, PRUNE2, STOX2, TMPRSS4, TTC7A, ZMYND8

Column: Table_1.xlsx-PD-Unnamed_43
Caption: gene cluster containing the gene or process of interest can be extracted from the **Supplementary Data**  Click here for additional data file
Genes (97): ACACB, ACO2, ACSBG2, ACSS2, ACTL8, ACYP2, AGK, AGPAT3, AGPAT4, ALDH7A1, APOBEC3A, APOBEC3H, ATOH8, BEAN1, CEL, CERCAM, CES5A, CHRAC1, CHRNB3, CIMAP1B, CIZ1, CNDP1, COX6B2, CPVL, DGKI, DGKZ, DIP2C, EBF3, ELOVL1, ELOVL6, ENO1, EXOG, FASTKD3, GFPT2, GGT7, GLUL, GPAM, GPT2, GSAP, GSS, HADHB, HDDC2, IDI1, KLHDC4, KLHDC7B, LHPP, LIPA, LONP2, LPIN1, MDH1, MECR, MMAB, MPC1, MSRB2, MTR, NDUFA10, NDUFAF4, NDUFS7, NDUFV3, NFYC, PEX10, PEX5L, PGS1, PLPPR2, PNLIPRP1, POLG, PPP1R26, PYGL, RHBG, RLBP1, SCD5, SCO2, SDHD, SERAC1, SLC12A3, SLC13A3, SLC25A15, SMIM19, SRR, STK17A, SUCLA2, THAP1, TIMM8B, TK2, TMEM150B, TMEM177, TMEM54, TYMP, UMPS, UQCRB, VDAC3, ZHX1, ZHX3, ZMYND11, ZNF345, ZNF608, ZNF790

Column: Table_1.xlsx-PD-Unnamed_44
Caption: gene cluster containing the gene or process of interest can be extracted from the **Supplementary Data**  Click here for additional data file
Genes (32): C1orf94, CHGA, CPLX1, CPLX2, DENND3, DENND6B, GAPVD1, GDI2, MYRIP, NAPG, NPTXR, RAB27B, RAB44, RAB6C, RABEPK, RIN2, RUSC2, SBF1, SSTR2, SSTR5, STX2, STX8, SYNGR1, SYT14, SYT16, TRAPPC10, TRAPPC12, TRAPPC9, TSNARE1, USP6NL, VAMP1, VAMP3

Column: Table_1.xlsx-PD-Unnamed_45
Caption: gene cluster containing the gene or process of interest can be extracted from the **Supplementary Data**  Click here for additional data file
Genes (17): ABCA2, ATP1B1, CASKIN2, FRMD5, FXYD4, GJA10, GJD4, GPR84, MIER3, NKAIN2, PPFIA1, PTPRD, PTPRF, PTPRS, PTPRU, RTN4RL1, TOX3

Column: Table_1.xlsx-PD-Unnamed_46
Caption: gene cluster containing the gene or process of interest can be extracted from the **Supplementary Data**  Click here for additional data file
Genes (127): ACAN, ACR, ACVR2B, ADAMTS15, ADAMTS8, ADI1, AMZ1, ANGPTL2, AOAH, APBB1, APBB2, ASPHD2, B3GAT1, B3GAT2, B4GALNT3, B4GALT2, BHLHE23, BMP1, BMP4, BMP7, BMPR1B, CCDC24, CCDC71, CD44, CD47, CD82, CD9, CHST11, CLDN14, CLIC3, COL16A1, COL17A1, COL18A1, COL1A2, COL5A1, COQ5, CPPED1, CSDC2, CSPG5, CSRNP3, CXXC5, DPH2, DPT, DUSP22, EMILIN1, EN2, ENOPH1, ENPP5, EPS8L3, FAM20C, FBLN2, FGL2, FRZB, FSTL1, FUT8, GALNT3, GCNT7, GDF1, GDF5, GPC5, HS6ST1, HTRA1, IRAK3, IRAK4, ITGA3, ITGA8, ITGBL1, JAM3, LAYN, LDLRAD3, LMF1, LMTK1, LRP1, LRRC15, LRRC8D, LRTM2, MATN1, MATN2, MDK, MGAT3, MKLN1, MMP14, MMP17, MSX2, NCAM1, NECAB1, NFAM1, NID1, OR6B3, POFUT1, PRRX1, QTRT1, RHCG, RNF220, SDC3, SFRP1, SIRPA, SIRPG, SLC29A3, SLC45A4, SLC6A9, SLC7A5, SLC7A7, SMAD5, SMOC1, SMOC2, SPOCK1, SPOCK2, SPON1, ST3GAL4, ST8SIA2, ST8SIA3, TAB1, TGFBI, THY1, TIMP2, TLR2, TMEM53, TSPAN2, TTYH2, TWIST2, UST, VASH1, WNT5A, WNT7B, ZEB2, ZFHX3

Column: Table_1.xlsx-ALS-Unnamed_1
Caption: gene cluster containing the gene or process of interest can be extracted from the **Supplementary Data**  Click here for additional data file
Genes (20): ANK3, ANKS1B, ATP2B2, CNTN4, CNTN5, CTNND2, EPB41, FAT3, ITPR2, LRRTM4, NFASC, NRXN3, NTRK3, OPCML, PTPRF, RYR3, SCN7A, SLC25A12, SLITRK1, ST3GAL3

Column: Table_1.xlsx-ALS-Unnamed_2
Caption: gene cluster containing the gene or process of interest can be extracted from the **Supplementary Data**  Click here for additional data file
Genes (9): ABCG1, ASB1, IDE, MAT2B, NEDD4L, NR3C2, SQLE, SREBF2, STOX1

Column: Table_1.xlsx-ALS-Unnamed_4
Caption: gene cluster containing the gene or process of interest can be extracted from the **Supplementary Data**  Click here for additional data file
Genes (6): ANKRD29, ARAP2, ITGA9, LAMA2, LAMA3, TLL1

Column: Table_1.xlsx-ALS-Unnamed_5
Caption: gene cluster containing the gene or process of interest can be extracted from the **Supplementary Data**  Click here for additional data file
Genes (5): ACSL5, HADH, LIPC, LPIN2, MGLL

Column: Table_1.xlsx-ALS-Unnamed_7
Caption: gene cluster containing the gene or process of interest can be extracted from the **Supplementary Data**  Click here for additional data file
Genes (149): ADORA3, AFAP1, AHNAK, AIRE, AKAP13, ALOX5AP, ANXA1, ANXA6, APOL6, ARHGAP26, ARHGAP9, BCL2L1, BIN2, BMP4, BTG1, CARD16, CCDC85B, CD22, CD34, CD4, CD44, CD53, CD81, CER1, CHI3L1, CHUK, CLEC2B, CLEC4E, CLEC7A, CSF1R, CSF2RA, CTSS, CXCL16, CXCR4, DAAM2, DFFA, DHH, DOCK8, ENDOG, ENG, ENTPD1, EOMES, ERBB2, F11R, FCGR3B, FCRL6, FGL2, FHOD1, FOXN2, FPR3, GAS7, GLG1, GNA11, GRAP2, GUK1, HCLS1, HGF, HMGB1, IFNGR1, IL18, IL18BP, IL1R1, IL2RB, IRAK4, ITGAL, ITGB2, JAK1, JMJD6, JUNB, LFNG, LGR5, LIF, LPAR6, LTF, LY9, LYZ, MAP3K20, MEDAG, MEF2C, MEMO1, MFSD11, MLLT6, MME, MNDA, MOAP1, MS4A6A, MSN, MYD88, MYOF, NAMPT, NFATC1, NFKBIA, NMNAT1, NT5E, OSMR, PARVG, PAWR, PDGFRB, PDPN, PLAUR, POU2F2, PREP, PTK2B, PTPN11, PTPRC, RELA, RND3, S100A6, S100A8, S1PR3, S1PR5, SCD5, SH2D1A, SHARPIN, SHB, SIVA1, SKAP2, SLA, SLAMF6, SLC11A1, SOX12, SOX9, SPN, SPRYD7, SRC, SRGN, STAT3, TBX3, TFF3, TGFBR3, TGM2, TLR10, TLR2, TLR4, TLR6, TLR8, TMEM161B, TNFRSF10D, TNFRSF11B, TNFRSF1A, TNFSF10, TNFSF13B, TNFSF15, TRAF4, TRIM8, TSPAN33, USP4, WAS, WLS

Column: Table_1.xlsx-ALS-Unnamed_8
Caption: gene cluster containing the gene or process of interest can be extracted from the **Supplementary Data**  Click here for additional data file
Genes (24): B2M, BRI3, CIITA, DRAP1, GBP1, HERC5, HLA-B, HLA-C, HLA-DPB1, HLA-DRA, HLA-G, IFI16, IFI44, IFIT2, IFITM3, ISG15, NAIP, NFYB, NLRC5, PARP9, PLSCR1, RNASEL, TRIM22, TRIM56

Column: Table_1.xlsx-ALS-Unnamed_9
Caption: gene cluster containing the gene or process of interest can be extracted from the **Supplementary Data**  Click here for additional data file
Genes (103): ABCC9, ACTR1A, ADPRH, AKR7A3, APOBEC3C, AQP1, ATG10, ATG12, ATP1A2, BAG3, BLZF1, CA4, CASZ1, CKAP5, CLDN5, CLN5, CNP, CPNE8, CRYAB, CTDSP1, CUEDC2, DNAJA1, DNAJB1, DNAJB4, DNAJC13, DRAM1, EFHD1, ELAVL3, ERMN, ESAM, FKBP8, FUNDC1, GDF10, GFAP, GLO1, GRIA3, HDAC6, HSP90AB1, HSPA1A, HSPA4, HSPB1, IMMT, ITPRIPL2, KCNE4, KCNJ10, KIF5C, KLHL12, KLHL7, LAMP2, LGALS12, MBP, MCOLN1, MCTP2, MOG, MT1F, MTCL2, N4BP2, NDE1, NDUFB10, NKTR, NQO1, NSFL1C, OLIG1, OPA1, PANK2, PDCD6, PGP, PIH1D1, PLEKHA4, RAB24, RNASE1, RNASET2, RNF141, RSPH1, SCAMP3, SLC4A5, SLC4A8, SLC8A1, SPAG1, STAU2, STIP1, STRBP, STUB1, TBC1D32, TMCC3, TPCN1, TPCN2, TSG101, TTC21A, TTC28, TUBA1B, TUBA1C, TUBA4A, TUBB, TUBB3, TUBB4A, TUBB6, UGT8, VPS13A, WDR45, ZNF311, ZNF577, ZNHIT3

Column: Table_1.xlsx-ALS-Unnamed_10
Caption: gene cluster containing the gene or process of interest can be extracted from the **Supplementary Data**  Click here for additional data file
Genes (120): AKAP19, AKAP8L, ANKRD22, APC, ARHGAP17, ASB6, ASCC2, ATP10B, BASP1, BAZ1A, BCCIP, C9orf72, CBFB, CCDC92, CCND1, CCND2, CCNG2, CCNL1, CDC42EP3, CDKN1C, CDKN2D, CEBPD, CELF2, CLEC2D, CLK1, COMMD4, COPS4, CRBN, CRIM1, CSE1L, CTBP1, CUL2, CUL4B, DCLRE1C, DDB1, DDX17, DHFR, DHX36, DMWD, DPF3, DPY30, E2F2, E2F6, ELK4, EVI2A, FBXO44, FBXO7, FUS, GK, GLIS2, GRINA, GTF2F1, HBP1, HDAC1, HIF3A, HIPK2, HP1BP3, HUWE1, INTS3, IPO11, IQSEC3, KHSRP, KLF3, L3MBTL1, LDB2, MAML3, MBNL3, MCMBP, MED13L, MLH3, MNAT1, MORF4L2, MRFAP1L1, MSL1, MTHFD2, MTUS1, NMI, PAGR1, PDXK, PHF10, PNISR, PRMT7, PRPF8, PSIP1, PSMB4, PSMB6, PSMC3, PTBP1, RAB11FIP4, RAD23A, RBM4, RBM5, RTF1, SENP1, SF3B4, SH3D19, SLITRK1, SNRPB, SOX4, SOX6, SPATA20, SPOCD1, SRSF8, SSBP3, TAF1C, TAF5L, TAOK3, TCEA1, TCF7L2, TNPO2, TP53I3, TP53INP1, TRERF1, USP1, USP14, VWA5A, WDR17, YBX3, ZC3H18, ZFPM1

Column: Table_1.xlsx-ALS-Unnamed_11
Caption: gene cluster containing the gene or process of interest can be extracted from the **Supplementary Data**  Click here for additional data file
Genes (76): ABI3, ACTN1, ANKRD10, ARFIP2, ARHGAP24, BRPF3, CALU, CAPN5, CAPSL, CAST, CLSTN1, COPG2, COX7A1, CSRP1, CSRP2, CTNNA1, ECSCR, EHBP1L1, FLNA, FLOT2, FXYD5, GALNT6, LMOD3, LPP, MAGT1, MAP1S, MDFIC, MEST, MGAT1, MUC16, MYL9, NAV2, NCKAP1, NDNF, PAK1, PALD1, PALLD, PDLIM1, PDLIM4, PKD1, PLAGL1, PPP1R12C, QTGAL, RAB31, RAB32, RAB3IL1, RAB3IP, RABEP1, RHOBTB3, SARS2, SEC11A, SLC20A1, SLC25A23, SMTN, SPTAN1, SPTBN1, SSTR2, ST6GALNAC2, STK38, STK4, STT3B, SULF1, SVIL, SYNPO, TEAD1, TGFB1I1, TM7SF3, TMED10, TMEFF2, TMOD1, TNS1, TRAPPC1, TRAPPC2L, TTN, USO1, WWC2

Column: Table_1.xlsx-ALS-Unnamed_12
Caption: gene cluster containing the gene or process of interest can be extracted from the **Supplementary Data**  Click here for additional data file
Genes (63): ADAMTS12, ADAMTS9, ANTXR1, ATF7IP, BEST1, BRAT1, CALD1, CHST6, CLIC4, COL14A1, COL1A1, COL4A1, COL4A2, COL5A1, CRELD2, CRTAP, EFEMP1, EFEMP2, EMILIN1, EMP3, ENTREP1, ERF, FBLN1, FBLN5, FBN1, GLIPR1, IGFBP5, IGFBP6, ISLR, ITGB4, ITGB5, JAM2, LAMA2, LAMB1, MATN2, MFAP5, MMP2, NUDT13, P4HA1, P4HA2, PDCD4, PDIA4, PLOD2, PLS3, PNKD, PRELP, RRBP1, SAT1, SERPINH1, SETDB2, SFT2D1, SLC15A2, SMS, SOBP, SPON1, TGFBI, THBS1, TIMP3, TMBIM1, TNC, TNXB, TSPAN13, TTYH3

Column: Table_1.xlsx-ALS-Unnamed_13
Caption: gene cluster containing the gene or process of interest can be extracted from the **Supplementary Data**  Click here for additional data file
Genes (89): ADCY2, ADCY3, ADCY7, AGTRAP, AKT2, ALPK1, ANAPC13, ANKRD13A, APOLD1, ARAF, CALM2, CDC25B, CDC27, CNKSR3, CRLS1, CSGALNACT1, DCAKD, DDIT4, DENND1B, DHRS3, DRC8, DRC9, DUSP1, DUSP3, FBXO32, GADD45B, GSDMB, HSD17B11, IGBP1, IL17RD, IL17RE, KLHDC8B, LAT2, LCLAT1, LMNA, MAEA, MKNK2, MRAS, MYO1B, MYO5B, NEK2, NEK6, NTM, OCEL1, PCDH1, PDPK1, PHLDB1, PHLPP1, PKIG, PLCD3, PPP1R3D, PPP2R2B, PPP2R2C, PPP2R5A, PPP3CA, PXDC1, QKI, RAB27A, RAF1, RALGDS, RAPH1, RASGRP2, RGL3, RPS6KA2, RRAS, SCRN1, SEMA3B, SFN, SGK1, SH2B3, SH3GL3, SMIM14, STRA6, SUSD4, SYNE1, SYNJ2, SYTL3, TBC1D1, TM4SF1, TMEM156, TMEM43, TMX4, TRAF3IP2, TSC22D3, WBP1L, WWP1, ZC3HAV1, ZNF22, ZNF652

Column: Table_1.xlsx-ALS-Unnamed_14
Caption: gene cluster containing the gene or process of interest can be extracted from the **Supplementary Data**  Click here for additional data file
Genes (90): ACBD7, ACO2, ACSL5, ALDH6A1, ALDH8A1, AP4B1, APLNR, AUH, BCAT1, BCAT2, BCL6B, BLTP2, CASKIN1, CCNQ, CKB, CNDP2, CS, CYP2E1, CYP4F3, DHRSX, DPM1, ETV1, FADS2, FAXDC2, GLS, GMPPA, GOT2, GPX3, GYG2, HK1, HMOX1, HOOK3, HSDL2, IDH1, KIF1C, MAGI3, MAST3, MCM3AP, MIPOL1, MSRB1, NEIL2, NFE2L2, PATZ1, PCID2, PCMT1, PGAP2, PGM2L1, PMM1, PPFIA1, PRDX5, PTGDS, PTGER2, PTGS1, PYGL, RFX2, RHBDF2, SCO2, SERP1, SERPINE2, SLC16A12, SLC16A3, SLC16A7, SLC17A7, SLC1A5, SLC25A29, SLC45A4, SLC6A8, SLC7A1, SMUG1, SOD3, SULT1A1, SULT1C2, SURF1, SYVN1, THOC5, TMEM70, TXLNA, TXLNG, TXNDC17, UBA3, UBE2G2, UBE2J2, UBE2O, UFC1, USE1, VAMP2, VTI1B, WBP1, ZBTB20, ZFHX3

Column: Table_1.xlsx-ALS-Unnamed_15
Caption: gene cluster containing the gene or process of interest can be extracted from the **Supplementary Data**  Click here for additional data file
Genes (67): BOP1, BRIX1, BTG3, CNOT6L, CPEB3, DDX50, EEF1A1, EXOSC6, FAU, GSPT1, GTPBP10, ITM2A, KIF27, KRI1, LARP1, LARP7, LSG1, MRPL14, MRPL24, MRPS15, MRPS34, NOL8, NPM1, PABPC1, PABPC3, POLR1D, POLR3C, PSMC5, RANBP1, RPL10A, RPL11, RPL13A, RPL27, RPL30, RPL31, RPL34, RPL35, RPL35A, RPL39, RPL4, RPL7, RPL9, RPLP0, RPLP2, RPS10, RPS15, RPS15A, RPS16, RPS17, RPS18, RPS19, RPS2, RPS29, RPS3A, RPS6, RPS9, SCAND1, SERBP1, SMG6, TBL3, TCOF1, TOB2, TPT1, TSR1, WDR89, XRN1, XRN2

Column: Table_1.xlsx-ALS-Unnamed_16
Caption: gene cluster containing the gene or process of interest can be extracted from the **Supplementary Data**  Click here for additional data file
Genes (56): A2M, ABCA1, ABCB1, ADAM22, ADM, ALAS2, APOE, ATP2C1, ATP8B1, BACE2, C1QB, C1QC, C1R, C1RL, C1S, C3, C4A, C4B, CFAP418, CFH, CP, CSTA, CTSB, ECHDC2, FBXL5, GIMAP1, GIMAP4, GIMAP8, GNPTAB, GOLIM4, GZMM, HAMP, HMGCR, IGFBP2, KCNAB1, LDLR, LUZP1, MAP7D3, MSR1, MT2A, NAV1, NECAP2, NFIC, NPC2, PADI2, PCYOX1, PSAP, PSEN1, PSRC1, RAB28, RTN1, SNTB1, TFR2, TMEM176B, TMPRSS3, TWSG1

Column: Table_1.xlsx-ALS-Unnamed_18
Caption: gene cluster containing the gene or process of interest can be extracted from the **Supplementary Data**  Click here for additional data file
Genes (292): A4GALT, AAK1, ACAP2, AGTPBP1, AHSA1, AMPH, ANKMY2, ANKRD44, ANO6, ANXA7, AP1B1, AP1G1, AP1M1, AP1S1, AP3B2, AP3M1, AP3M2, APBA1, ARF4, ARFGAP1, ARFGAP2, ARL6, ARSA, ATL1, ATL2, ATP8A2, ATRN, B2M, B3GNT8, B4GALT1, BAG5, BET1, BID, BLMH, BLOC1S2, BSCL2, C1GALT1C1, CADPS, CALU, CANX, CCZ1, CCZ1B, CDC37L1, CDC50A, CHIT1, CHORDC1, CKAP4, CLEC16A, CLTA, CLTC, CLVS2, CNPY3, CPLX1, CPPED1, CRISPLD1, CST1, CST2, CST4, CSTB, CTSB, CTSD, CTSF, CTSH, CTSL, DDAH2, DDHD1, DDOST, DGKQ, DNAJA1, DNAJA2, DNAJB1, DNAJB2, DNAJB4, DNAJC3, DNAJC6, DNM1, DNM2, DNM3, ECE1, EEA1, EHD1, EHD3, EPN2, ERAP1, ERAP2, ERGIC2, ERLIN1, ERLIN2, ERP44, ESYT1, ESYT2, FCHSD1, FERRY3, FGD4, FIS1, FNBP1, FSD1L, FUCA1, FUCA2, GAK, GALNT15, GAPVD1, GBA1, GBA2, GBP1, GBP2, GDAP1, GDAP1L1, GET4, GLTP, GM2A, GNPTG, GOLGA4, GOLIM4, GPLD1, GPR37L1, HERC1, HEXB, HIP1, HIP1R, HLA-A, HLA-DPA1, HLA-DRA, HLA-DRB1, HLA-E, HSP90B1, HSPA12A, HSPH1, HYCC2, IFIT3, IFIT5, IMPA1, INHBC, INPP4A, INPP5A, INPP5F, KCTD7, LACTB, LAMP1, LANCL3, LMAN1, LRRC40, LRSAM1, M6PR, MAL2, MAN1C1, MAPK15, MBLAC2, MFF, MGAT1, MGAT2, MGAT4B, MGAT5, MLF2, MOSPD2, MSMP, MTCL3, MTMR10, MTMR2, MYOF, NAGLU, NAPA, NAPB, NCDN, NCS1, NECAP2, NIPSNAP3A, NIPSNAP3B, NPC1, NPC2, NSF, NUCB1, ORMDL1, ORMDL2, OSBPL3, OSBPL6, P4HB, PDIA3, PDIA6, PGAM5, PIK3C2A, PITPNM1, PLCD1, PLCD4, PLSCR4, PODXL2, POFUT1, PPIB, PPM1L, PPT1, PRKCSH, PRRG1, PSAP, PTPN6, PTTG1IP, RAB11FIP5, RAB32, RAB33A, RAB34, RAB3D, RAB4B, RABL6, RCN1, REEP1, REEP5, REEP6, REPS1, RNF213, RPH3A, RTN1, RTN3, RUFY3, RUNDC3A, S100A16, SACM1L, SACS, SAMHD1, SBF1, SCFD1, SCPEP1, SCRN3, SDR39U1, SEC11A, SEC16A, SEL1L, SH3BGRL, SH3GL1, SH3GLB2, SLC25A25, SLC6A9, SMAP1, SMPD1, SNAP91, SNAPIN, SNX29, SNX9, SPAG17, SPTLC2, SSR1, SSR4, ST13, ST6GAL1, STAT6, STIM1, STX2, STX5, STX7, STXBP1, STXBP5, STXBP6, SVOP, SYN2, SYNJ1, SYT11, TAP2, TAPBP, TBC1D5, TECPR2, TEX2, TMED10, TMED4, TMED5, TMEM198, TMEM205, TMEM33, TPP1, TPP2, TPST1, TRAP1, TRAPPC12, TSC22D1, TSC22D4, TTC7B, TTC8, TTLL11, TTLL12, TUSC2, UGGT1, UNC13A, USP31, VAPA, VAPB, VPS11, VPS13A, VPS26A, VPS33A, VPS33B, VPS51, VPS52, VPS53, WDR44, WDR81

Column: Table_1.xlsx-ALS-Unnamed_19
Caption: gene cluster containing the gene or process of interest can be extracted from the **Supplementary Data**  Click here for additional data file
Genes (98): ABCF2, ABCF3, AIMP1, AIMP2, CARS2, CCDC47, CSNK1D, CSNK1E, CTPS1, DENR, EARS2, EDF1, EEF1A1, EEF1B2, EEF1D, EIF1, EIF1AX, EIF2A, EIF2B4, EIF2S3, EIF3E, EIF3G, EIF3H, EIF3I, EIF3J, EIF3K, EIF4A2, EIF4G3, EIF5A, GAR1, HBA2, HBS1L, HINT1, HSPBP1, IARS2, LTN1, MCTS1, MRPL20, MRPL39, MRPL44, MRPS22, NACA, PA2G4, PABPC1, PABPC3, PEBP4, PELO, PPIAL4F, RPL10, RPL13, RPL14, RPL17, RPL19, RPL21, RPL22, RPL23, RPL23A, RPL27, RPL27A, RPL28, RPL30, RPL31, RPL32, RPL34, RPL37A, RPL4, RPL8, RPL9, RPLP2, RPS10, RPS11, RPS12, RPS13, RPS14, RPS15, RPS16, RPS18, RPS19, RPS2, RPS20, RPS24, RPS25, RPS3A, RPS4X, RPS5, RPS7, RSL1D1, RTCA, SARS2, SRP14, SRP9, TCP11L1, TPT1, TSFM, TTC5, UBL7, VWA8, YARS2

Column: Table_1.xlsx-ALS-Unnamed_20
Caption: gene cluster containing the gene or process of interest can be extracted from the **Supplementary Data**  Click here for additional data file
Genes (289): A1BG, A2M, ABI3BP, ADAM15, ADAM17, ADAMTS4, ADAMTSL4, ADM, AEBP1, AFM, AGRN, AHSG, ALB, AMBP, ANG, ANPEP, APBB1, APLP2, APOA1, APOA2, APOA4, APOB, APOC1, APOC2, APOC3, APOD, APOE, APOF, APOH, APOL1, ASGR2, ASPH, AZGP1, BASP1, BGN, BMPR2, C1QA, C1R, C1RL, C1S, C2, C3, C4A, C4B, C4BPA, C5, C6, C7, C8A, C8B, C8G, C9, CCL14, CD14, CD163, CD200, CD44, CD48, CD5L, CD81, CD93, CDH5, CFB, CFD, CFH, CFHR1, CFHR2, CFHR4, CFI, CHAD, CHI3L1, CHL1, CHRD, CHST15, CHST3, CHST5, CHST6, CLU, COL14A1, COL15A1, COL5A1, COL6A2, COL6A3, COL8A1, COMP, CP, CPB2, CPN1, CPN2, CRP, CSPG4, CST3, CXCL16, DBI, DDR2, DEFA1, DEFA3, DPM3, DPT, DUSP23, ECM2, EDIL3, EFEMP1, EFEMP2, EGFLAM, ELN, EMILIN1, ENG, ENPP2, EPX, F10, F11, F12, F13B, F2, F9, FABP4, FAM20C, FBLN5, FBN1, FCGR3A, FGA, FGB, FGF13, FGG, FKRP, FMOD, FSTL3, GAS6, GC, GOLM1, GP1BA, GPC4, GPNMB, HAVCR2, HGFAC, HMGB1, HP, HPR, HPX, HRG, HS6ST1, HSPG2, HTRA1, HYAL1, ICAM1, ICAM2, IGFBP2, IGFBP3, IGLL1, IGLL5, ISLR, ITGA7, ITGAV, ITGAX, ITGB1, ITGB2, ITIH2, ITIH3, ITIH4, JAM3, KRT1, KRT10, KRT14, KRT2, KRT5, KRT6A, LAIR1, LAMA1, LAMA2, LAMB2, LAMC1, LAMC3, LBP, LCN2, LDLR, LDLRAP1, LECT2, LGALS3, LGALS8, LGALS9, LOXL1, LRG1, LRP1, LRP2, LTBP1, LTBP2, LTBP3, LTF, LUM, LY75, LYZ, MASP1, MASP2, MATN3, MCAM, MDP1, MERTK, MGP, MMP14, MMP2, MRC2, MTMR9, MXRA8, NCAM1, NES, NFIC, OGN, OMD, ORM1, OSCAR, P2RY12, PDGFC, PGLYRP2, PI16, PIGR, PLG, PLTP, POMGNT2, PPBP, PRAP1, PRELP, PRG4, PRNP, PROC, PROS1, PROZ, PRSS3, PTGDS, PTGFRN, PTP4A2, PTPRC, RABGGTA, RARRES2, RBP4, RECK, RNASE3, RNASET2, RNH1, RRBP1, SAA4, SBSPON, SCUBE1, SERPINA1, SERPINA10, SERPINA3, SERPINA4, SERPINA5, SERPINA7, SERPINB8, SERPINC1, SERPIND1, SERPINF2, SERPING1, SIGLEC5, SLPI, SNTB2, SPP1, SSC5D, STAB1, TENM4, TF, TFF3, TGFBI, TGFBR3, THBS4, THEMIS2, THY1, TIE1, TIMP1, TIMP2, TMBIM1, TNC, TNFRSF12A, TNFRSF1B, TNFSF12, TNFSF13B, TNFSF9, TNR, TREM2, TRIM16, TSKU, TWSG1, UTRN, VCAM1, VSIG4, VTN, VWA1, VWF
